Paper: PMC5797008
Gene lists read by software from the paper's tables and supplementary files (Rummagene). Names were converted to human gene symbols, whatever the organism studied; row order is not kept.

Column: oncotarget-09-4722-s002.xlsx-Sheet1-Unnamed_1
Caption: A customized siRNA library targeting 178 tumour suppressor genes (TSG) (**Supplementary Table 1**)
Genes (88): APC, ATM, ATR, BARD1, BAX, BCR, BLM, BRCA1, BRCA2, BRIP1, BTG1, CAV1, CAV2, CBX4, CDC14A, CDC14B, CDH1, CDH19, CDH20, CDKN1A, CDKN1B, CDKN2C, CDKN3, CHEK1, CNKSR1, CYB561D2, CYLD, DAPK1, DENND2B, DMC1, E2F1, EGR1, ERAP1, ERCC1, FANCD2, FANCG, FLI1, FOS, FOSL2, FOXD1, GADD45G, HCK, HIC1, HIF1A, HSP90B1, JUNB, JUND, LATS1, MANF, MCC, MEN1, MGMT, MLH1, MSH2, NF1, NF2, NKTR, NOP53, OPCML, PLAAT2, PLAAT3, PTEN, PTTG1, RAD51, RAD54L, RASSF4, RB1, RBBP7, RHOBTB2, RSPH14, SACM1L, ST13, ST14, ST7L, STK11, TP53BP1, TP53BP2, TP53I11, TP73, TSSC4, TUSC2, WT1, WWOX, XPA, XRCC5, XRCC6, ZNF197, ZNF280A

Column: oncotarget-09-4722-s002.xlsx-Sheet1-Unnamed_3
Caption: A customized siRNA library targeting 178 tumour suppressor genes (TSG) (**Supplementary Table 1**)
Genes (87): ADAM17, ANO9, BAP1, BCL2, BCL3, BICRA, BRMS1, BRMS1L, CASP3, CASP8, CCND1, CD82, CDC73, CDK2AP2, CDKN1C, CDKN2A, CDKN2B, CHEK2, DCC, DLC1, DLEC1, DMBT1, ECD, EIPR1, FAT1, FAT2, FAT3, FBXW7, FER, FOSL1, GADD45A, GADD45B, GPS1, GPS2, IFFO1, KISS1, KSR1, KSR2, LATS2, LUZP4, LZTS1, LZTS2, MSH6, MSR1, MTUS1, NBL1, NPRL2, NUDCD1, OVCA2, PALB2, PDGFRL, PHB1, PLAAT1, PRKDC, PTCH1, PTTG1IP, PTTG2, RASSF1, RB1CC1, RBAK, RBL1, RBL2, RNASEL, RSU1, SEL1L, SMAD4, SOD2, ST18, ST7, STEAP4, SUFU, TAL1, TGFBR2, TNFRSF10A, TNFSF10, TP53, TP53I3, TP53INP1, TP63, TRIM59, TSG101, TSPYL2, TUSC3, VBP1, VHL, WTAP, ZNF280B
